Source: Rummagene, which extracts columns of genes from supplementary tables. Genes are given as human symbols even where the study used another organism, and not in the table's order.

Genes (37): ZFHX3, CCND1, KRAS, TAB3, PIK3CA, CHD4, FBXW7, DICER1, SOX17, MECOM, BCOR, SOS1, CTNNB1, PPP2R1A, RNF43, ARID1A, PTEN, MSH6, TP53, PIK3R1, SGK1, ERBB3, NFE2L2, SPOP, NRIP1, JAK1, ARHGAP35, ARID5B, POLE, ERBB2, CTCF, METTL14, ADNP, EDC4, ALPK2, FGFR2, SIN3A
Column: 43856_2021_19_MOESM3_ESM.xlsx-Fig_5b_mutations-Hugo_Symbol
Caption: Source data used to generate graphs and charts are included in Supplementary Data **2**  Supplementary Data 2

Genes (186): ST8SIA4, EDN3, CEACAM5, CEACAM7, DPP4, EPM2AIP1, SCGB1D2, ST6GALNAC3, HLA-DRA, RBP4, CST1, CNTN1, KIF1A, SPARC, EDNRB, GNG2, SLC44A4, KCNK3, LUM, MLH1, SOX21, DKK1, POU3F3, PAX9, SORCS2, ENPP3, PCDH18, HOXD13, AKR1B10, OLFM4, IRF8, TWIST1, SPRR2A, FOXE1, CHGA, FZD10, PIWIL1, COMP, GUCY1A1, PXDN, ARMCX4, DPPA4, FN1, CES1, CLIC6, HOXB9, ALKBH3, GABRP, TNIP3, MMP26, ELAPOR1, ITM2A, S100A9, CD70, ZNF512, DPYSL4, PI3, BMP7, SFRP2, TCF4, NLRP2, ZNF90, SIRPA, ZNF626, CA8, TRIM71, FGB, GLI3, SDR42E1, SP8, PEG3, SPP1, CXCL6, PAX2, RUBCNL, ADD2, LSAMP, CHRD, UPK1B, FGA, MXRA5, FLT1, STXBP6, RNF182, HOXB6, UGT1A6, TMEM108, PKHD1L1, PGAP4, COL1A2, S100A8, COL6A2, NPTX1, ELAPOR2, PRTG, PIGR, WNT7A, LIN28A, NTS, DSG3, SCGB2A2, SERPINA1, SAMD5, CXCL1, COL4A2, ADAM33, UBB, LRFN5, ZNF486, UGT2B7, SCGB2A1, ERICH3, COL5A1, TBX18, EYA2, CHRM3, PIK3CG, ATP1A2, SPRR1B, SHISA3, HOXC10, CAPN6, CXCL5, GPC6, ZCCHC12, CALB1, KCNQ2, BNC1, IGF2BP1, UCHL1, COL3A1, PLEKHS1, DPYD, LIN28B, CEACAM6, ZNF300, CALB2, SLFN11, CD177, PRSS21, RXFP1, SLC16A7, COL4A1, ARMCX1, HLA-DOA, ZEB1, KLK11, NOS1, TIMP3, LCN2, DCN, AEBP1, CCL20, PDZK1IP1, IHH, B3GALT5, DEFB1, CDH16, FXYD2, EEF1A2, LDAH, PLXDC2, NID2, TUNAR, HOXB8, VIL1, PPP1R1A, AKR1C2, ZNF257, PGR, HORMAD1, OBP2B, SERPINA6, IGF2, COL2A1, HOXD10, ESR1, SPRR2D, CLDN16, NTRK2, CHRDL1, CXCL12, CYP4F3, TSPYL5, SOX17, PPARG
Column: 43856_2021_19_MOESM3_ESM.xlsx-Fig_6a-Unnamed_0
Caption: Source data used to generate graphs and charts are included in Supplementary Data **2**  Supplementary Data 2

Paper: PMC9053236
